Gene lists read by software from the paper's tables and supplementary files (Rummagene). Names were converted to human gene symbols, whatever the organism studied; row order is not kept.

Genes (57): PRAMEF20, TRIM49, RFPL4AL1, PRAMEF15, SSU72L6, PRAMEF2, TPRX1, USP29, DUXA, PRAMEF6, PRAMEF12, H3Y1, SLC34A2, TAF11L14, MBD3L5, KDM4E, FRG2B, RFPL4B, TRIM49C, TRIM49D2, CRHBP, ZSCAN4, KDM4F, HNRNPCL1, TRIM43B, PRAMEF7, PRAMEF4, TRIM51, HNRNPCL4, ZNF705B, EOMES, KHDC1L, MBD3L2B, LEUTX, TRIM49D1, TAF11L12, TRIM43, PRAMEF10, TRIM64, RFPL2, TRIM49B, MBD3L3, PRAMEF33, ZNF705A, TRIM64B, H3Y2, CA2, MBD3L2, TRIM48, PRAMEF14, RFPL1, MBD3L4, PRAMEF8, PRAMEF25, PRAMEF11, RFPL4A, PRAMEF1
Column: NIHMS72240-supplement-Table_S1.xlsx-Table_S1-Table_S1_Genes_differentially_expressed_in_human_primary_myoblasts_upon_ectopic_expression_of_DUX4
Caption: on DUX4 and the 100 genes most upregulated in DUX4-overexpressing muscle cells (Figure 1A, **Table S1**)

Genes (47): RFPL4A, SLC34A2, TRIM64, CRHBP, TRIM49D1, PRAMEF10, PRAMEF20, TRIM43, MBD3L3, PRAMEF1, PRAMEF7, LEUTX, PRAMEF4, DUXA, HNRNPCL4, EOMES, RFPL1, MBD3L2, PRAMEF12, PRAMEF8, PRAMEF11, TRIM49B, MBD3L4, PRAMEF25, KDM4E, KHDC1L, TPRX1, CA2, ZSCAN4, TRIM48, TRIM51, ZNF705A, MBD3L5, TRIM64B, TRIM49, RFPL2, RFPL4B, PRAMEF15, RFPL4AL1, PRAMEF2, FRG2B, USP29, PRAMEF6, ZNF705B, TRIM49C, HNRNPCL1, PRAMEF14
Column: NIHMS72240-supplement-Table_S1.xlsx-Table_S1-Unnamed_2
Caption: on DUX4 and the 100 genes most upregulated in DUX4-overexpressing muscle cells (Figure 1A, **Table S1**)

Paper: PMC5446900
